Gene lists read by software from the paper's tables and supplementary files (Rummagene). Names were converted to human gene symbols, whatever the organism studied; row order is not kept.

Genes (13): BGLAP, COL1A1, DKK1, GLI1, GLI2, GLI3, HAND2, HOXA2, PTK2, RUNX2, SOST, TWIST1, TXLNG
Column: v1.xml-Table_2-Transcription_factor_or_gene

Paper: PMC7699981
